Paper: PMC6619824
Gene lists read by software from the paper's tables and supplementary files (Rummagene). Names were converted to human gene symbols, whatever the organism studied; row order is not kept.

Column: pone.0219547.s009.docx-0-GENE
Caption: obtained for review of medical charts and evaluation of stored tumor samples. Mutational data (**S1 Table**)  Common recurrent AML mutations of interest.Common recurrent AML mutations of interest with their frequency reported in literature and origination of clinical mutation data annotated for patient samples in study.(DOCX)  Click here for additional data file
Genes (6): DNMT3A, FLT3, IDH1, IDH2, KIT, NPM1

Column: pone.0219547.s010.docx-0-Leukemia_Associated_Antigen_Protein_Name
Caption: samples and cell lines for source proteins of previously reported LAAs [2,3,14] (Fig 4, **S2 Table**)  List of eluted peptides per source proteins of previously published leukemia associated antigens.(A) List of eluted HLA Class I and Class II peptides from patient samples (n = 13) per source proteins of previously published leukemia associated antigens. The number of distinct Class I or II peptides in the combined data set derived from patient samples were counted. (B) List of eluted HLA Class I and Class II peptides from tumor cell lines (n = 2) per source proteins of previously published leukemia associated antigens. The number of distinct Class I or II peptides in the combined data set derived from the two cell lines were counted.(DOCX)  Click here for additional data file
Genes (20): AURKA, BCL2, BMI1, BRAP, CCNB1, CCNE1, CYP1B1, KLF2, MAGED1, MCL1, MPO, MSLN, MUC1, NUSAP1, PASD1, PRAME, RGS5, SSX2, TERT, WT1

Column: pone.0219547.s010.docx-1-Leukemia_Associated_Antigen_Protein_Name
Genes (19): AURKA, BCL2, BMI1, BRAP, CCNB1, CCNE1, CYP1B1, KLF2, MCL1, MPO, MSLN, MUC1, NUSAP1, PASD1, PRAME, RGS5, SSX2, TERT, WT1
